Source: Rummagene, which extracts columns of genes from supplementary tables. Genes are given as human symbols even where the study used another organism, and not in the table's order.

Genes (5): ADIPOQ, FAS, FABP4, LPL, PLIN1
Column: 41598_2025_12547_MOESM1_ESM.pdf-1-Target_protein_a

Paper: PMC12289947
